Paper: PMC3254596
Source: Rummagene, which extracts columns of genes from supplementary tables. Genes are given as human symbols even where the study used another organism, and not in the table's order.

Column: 1479-5876-9-211.pdf-5-Symbol; 1479-5876-9-211.nxml--Symbol
Caption: significantly down-regulated both in test group1 and 2 (fold changes Table 3 and Table **4**)  Down regulated genes of MDA-MB-231 cells treated with MAb9E10 antibody 24 and 48 hours (Fold change)CARD9CCL2CUL3BIRC3IL18TP63SPP1TNFRSF21F2AIFM3CARD8PMAIP1CD27HMGB1INHATP53I3BRCA1MYBL2
Genes (18): AIFM3, BIRC3, BRCA1, CARD8, CARD9, CCL2, CD27, CUL3, F2, HMGB1, IL18, INHA, MYBL2, PMAIP1, SPP1, TNFRSF21, TP53I3, TP63
